Paper: PMC6920415
Source: Rummagene, which extracts columns of genes from supplementary tables. Genes are given as human symbols even where the study used another organism, and not in the table's order.

Column: 41598_2019_56050_MOESM4_ESM.xlsx-Potential_targets-Unnamed_3
Caption: confidence score ≥0.6. Finally, we standardized the target names using UniProtKB (https://www.uniprot.org/)50 (Supplementary Table **S3**)  Supplementary Table S3
Genes (270): ABCB1, ABCC1, ABCC2, ABCC3, ABCG2, ACHE, ADAMTS3, ADAMTS4, ADIPOQ, ADORA1, ADORA3, AGT, AKR1A1, AKR1B1, AKR1B10, AKR1B15, AKR1E2, AKT1, ALDH1A1, ALDH1A2, ALDH1A3, ALDH1B1, ALDH1L1, ALDH1L2, ALDH2, ALOX12, ALOX12B, ALOX15, ALOX15B, ALOX5, ALOXE3, APOB, AR, ARSD, ARSF, ARSH, ARSL, ATF3, AURKB, BACE1, BACE2, BCAM, BCHE, BCL2L1, BDNF, BECN1, C3, CASP10, CASP3, CASP7, CASP8, CASP9, CBR1, CBR3, CCK, CCL2, CCNA2, CCND1, CD38, CD69, CD86, CDC25A, CDC25B, CDH1, CDK2, CDK4, CDX1, CDX2, CES1, CES2, CES3, CES5A, CHRM1, CHRM2, CHRM3, CHRM4, CHRM5, CRYZ, CSNK2A1, CSNK2A2, CYP17A1, CYP19A1, CYP1A1, CYP1A2, CYP1B1, CYP2B6, CYP2C19, CYP2D6, CYP2E1, CYP3A4, CYP51A1, DYRK1A, E2F5, EDN1, EGF, EGFR, ERBB2, ERBB3, ERBB4, ESR1, ESR2, EZH2, FGR, FLT1, FLT4, FN1, FOS, FOSB, FOXO1, FOXP3, FRK, FYN, GFER, GLO1, HIF1A, HMGA1, HMGB1, HMGB2, HMGCR, HMGCS1, HMGCS2, HMOX1, HSD11B2, HSD17B1, HSD17B12, HSD17B2, HSD17B3, HSP90AA1, IDO1, IDO2, IGF1, IGF2, IL17A, IL1B, IRS1, JUN, JUNB, JUND, KARS1, KCNA1, KCNA10, KCNA2, KCNA3, KCNA4, KCNA5, KCNA6, KCNA7, KCNH2, KCNMA1, KCNU1, KDR, LCN2, LDLR, LRP8, MAOA, MAOB, MAP3K8, MAPK1, MAPK10, MAPK3, MAPK8, MAPK9, MAPT, MC1R, MIF, MMP1, MMP10, MMP12, MMP13, MMP2, MMP20, MMP27, MMP3, MMP9, MTOR, MYC, NFE2L2, NOS1, NOS2, NOS3, NOTCH1, NR0B2, NR1H2, NR1H3, NR1I2, NT5E, PCK1, PCK2, PDE4A, PDGFB, PDZD4, PKM, POLA1, POLB, PPARA, PPARG, PTGS1, PTGS2, PTK2, PTPN1, PTPN2, PTPN3, PTPRC, RAPGEF1, RDH8, REN, RPS6KA1, RPS6KA2, RPS6KA3, SCD, SCD5, SLC6A14, SLC6A2, SLC6A3, SLC6A4, SLC6A5, SLC6A7, SLC6A9, SMAD2, SRC, SREBF1, SREBF2, STAT1, STAT2, STAT3, STAT4, STS, SULT1A1, SULT1A3, TAF9, TBK1, TDP1, TERT, TLR2, TLR4, TLR5, TNF, TNFRSF10B, TNKS2, TOP1, TP53, TTR, TUBB, TUBB2A, TUBB2B, TUBB3, TUBB4A, TUBB4B, TUBB6, UGT1A1, UGT1A10, UGT1A3, UGT1A7, UGT1A8, UGT1A9, UGT2A1, UGT2A3, UGT2B10, UGT2B11, UGT2B15, UGT2B17, UGT2B28, UGT2B4, UGT2B7, USP8, VEGFA, VLDLR, VRK1, XDH, YES1

Column: 41598_2019_56050_MOESM4_ESM.xlsx-Salvia_miltiorrhiza_41-Unnamed_5
Caption: confidence score ≥0.6. Finally, we standardized the target names using UniProtKB (https://www.uniprot.org/)50 (Supplementary Table **S3**)  Supplementary Table S3
Genes (214): ABCC1, ACHE, ADAMTS3, ADAMTS4, ADORA1, AGT, AKR1A1, AKR1B1, AKR1B10, AKR1B15, AKR1E2, AKT1, ALOX12, ALOX15, ALOX15B, ALOX5, ALOXE3, AR, ARSD, ARSF, ARSH, ARSL, ATF3, AURKB, BACE1, BACE2, BCAM, BCHE, BCL2L1, BECN1, C3, CASP10, CASP3, CASP7, CASP8, CASP9, CCNA2, CCND1, CD38, CDC25A, CDC25B, CDH1, CDK2, CDK4, CDX1, CDX2, CES1, CES2, CES3, CES5A, CHRM1, CHRM2, CHRM3, CHRM4, CHRM5, CSNK2A1, CSNK2A2, CYP17A1, CYP19A1, CYP1A1, CYP1A2, CYP1B1, CYP2B6, CYP2C19, CYP2D6, CYP2E1, CYP3A4, CYP51A1, E2F5, EDN1, EGF, EGFR, ERBB2, ESR1, ESR2, EZH2, FGR, FN1, FOS, FOSB, FOXO1, FOXP3, FRK, FYN, GLO1, HIF1A, HMGB1, HMGB2, HMGCR, HMOX1, HSD17B1, HSP90AA1, IDO1, IDO2, IGF1, IGF2, IL17A, IL1B, IRS1, JUN, JUNB, JUND, KARS1, KCNA1, KCNA10, KCNA2, KCNA3, KCNA4, KCNA5, KCNA6, KCNA7, LCN2, LDLR, LRP8, MAOA, MAOB, MAP3K8, MAPK1, MAPK10, MAPK3, MAPK8, MAPK9, MAPT, MC1R, MMP1, MMP12, MMP13, MMP2, MMP3, MMP9, MTOR, MYC, NFE2L2, NOS1, NOS2, NOS3, NOTCH1, NR0B2, NR1H2, NR1H3, NR1I2, NT5E, PCK1, PCK2, PDGFB, PDZD4, PKM, POLA1, POLB, PPARG, PTGS1, PTGS2, PTK2, PTPN1, PTPN2, PTPN3, PTPRC, RDH8, REN, RPS6KA1, RPS6KA2, RPS6KA3, SLC6A14, SLC6A2, SLC6A3, SLC6A4, SLC6A5, SLC6A7, SLC6A9, SMAD2, SRC, SREBF1, SREBF2, STAT1, STAT2, STAT3, STAT4, STS, TAF9, TBK1, TDP1, TERT, TLR2, TLR4, TLR5, TNF, TNFRSF10B, TNKS2, TOP1, TP53, TTR, TUBB, TUBB2A, TUBB2B, TUBB3, TUBB4A, TUBB4B, TUBB6, UGT1A3, UGT2A1, UGT2A3, UGT2B10, UGT2B11, UGT2B15, UGT2B17, UGT2B28, UGT2B4, UGT2B7, USP8, VEGFA, VLDLR, VRK1, XDH, YES1

Column: 41598_2019_56050_MOESM4_ESM.xlsx-Dalbergia_odorifera_33-Unnamed_5
Caption: confidence score ≥0.6. Finally, we standardized the target names using UniProtKB (https://www.uniprot.org/)50 (Supplementary Table **S3**)  Supplementary Table S3
Genes (118): ABCB1, ABCC1, ABCC2, ABCC3, ABCG2, ACHE, ADIPOQ, ADORA1, ADORA3, AGT, AKR1A1, AKR1B1, AKR1B10, AKR1B15, AKR1E2, ALDH1A1, ALDH1A2, ALDH1A3, ALDH1B1, ALDH1L1, ALDH1L2, ALDH2, ALOX12, ALOX12B, ALOX15, ALOX15B, ALOX5, ALOXE3, APOB, AR, BCHE, BDNF, CASP3, CASP8, CASP9, CBR1, CBR3, CCK, CCL2, CD69, CD86, CRYZ, CYP17A1, CYP19A1, CYP1A1, CYP1A2, CYP1B1, CYP51A1, DYRK1A, EGFR, ERBB2, ERBB3, ERBB4, ESR1, ESR2, FGR, FLT1, FLT4, FRK, FYN, GFER, HMGA1, HMGCR, HMGCS1, HMGCS2, HMOX1, HSD11B2, HSD17B1, HSD17B12, HSD17B2, HSD17B3, KCNH2, KCNMA1, KCNU1, KDR, LDLR, LRP8, MAOA, MAOB, MAPT, MIF, MMP1, MMP10, MMP12, MMP13, MMP2, MMP20, MMP27, MMP3, NR1H2, NR1H3, PDE4A, PPARA, PTGS1, PTGS2, PTPN1, PTPN2, RAPGEF1, RDH8, SCD, SCD5, SLC6A2, SLC6A4, SRC, SREBF1, SREBF2, SULT1A1, SULT1A3, TDP1, TLR2, TNF, UGT1A1, UGT1A10, UGT1A7, UGT1A8, UGT1A9, VLDLR, YES1

Column: 41598_2019_56050_MOESM7_ESM.xlsx-significant_targets-Unnamed_2
Caption: EC, CC, LAC, and NC greater than or equal to their median’62 (Supplementary Table **S6**)  Supplementary Table S6
Genes (1177): A2M, ABCE1, ABI1, ABL1, ACIN1, ACTA1, ACTA2, ACTB, ACTG1, ACTL6A, ACTN1, ACTN4, ACTR2, ADRB2, ADRM1, AGO2, AHCYL1, AHNAK, AHSA1, AIFM1, AIMP2, AIRE, AKT1, ALB, ALDOA, ALK, ALYREF, AMBRA1, AMFR, AMOT, ANLN, ANXA1, ANXA2, ANXA7, AP2A1, AP2B1, AP2M1, APC, APEX1, APP, APPL1, AR, ARAF, ARF6, ARHGDIA, ARRB1, ARRB2, ASNS, ASS1, ATF2, ATG5, ATM, ATN1, ATP1A1, ATP2A2, ATP5F1A, ATP5F1B, ATP5F1C, ATP6AP2, ATP6V1B2, ATR, ATXN1, ATXN3, AURKA, AURKB, AXIN1, BAG2, BAG3, BAG6, BARD1, BAX, BCAR1, BCL2, BCL2L1, BCL6, BCLAF1, BCR, BECN1, BIRC2, BIRC3, BLM, BMI1, BRCA1, BSG, BTK, BTRC, BUB1, BUB1B, BYSL, C1QBP, CACYBP, CAD, CALCOCO2, CALR, CALU, CAND1, CANX, CAPN1, CAPZA1, CAPZA2, CAPZB, CARM1, CASP3, CASP7, CASP8, CAV1, CBL, CBX3, CBX4, CBX5, CCAR2, CCDC8, CCNA1, CCNA2, CCNB1, CCND1, CCNE1, CCT2, CCT3, CCT4, CCT5, CCT6A, CCT7, CCT8, CD2AP, CD4, CD44, CD81, CDC20, CDC27, CDC37, CDC42, CDC5L, CDC73, CDH1, CDK1, CDK2, CDK4, CDK5, CDK6, CDK7, CDK8, CDK9, CDKN1A, CDKN1B, CDKN2A, CEBPA, CEBPB, CENPA, CEP126, CEP128, CEP135, CEP250, CEP57, CEP76, CFL1, CFTR, CHAF1A, CHD3, CHD4, CHEK1, CHEK2, CHUK, CIAO1, CKAP5, CLK1, CLN3, CLNS1A, CLTC, CLU, CNTRL, COIL, COP1, COPA, COPS2, COPS3, COPS4, COPS5, COPS6, COQ9, CORO1C, CPSF6, CREB1, CREBBP, CRK, CRKL, CRMP1, CRY2, CSE1L, CSK, CSNK1A1, CSNK1E, CSNK2A1, CSNK2A2, CSNK2B, CTBP1, CTBP2, CTNNA1, CTNNB1, CTTN, CUL1, CUL2, CUL3, CUL4A, CUL4B, CUL5, CUL7, CYP1A1, DAB2, DARS1, DAXX, DAZAP1, DBN1, DCAF1, DCTN1, DCTN2, DCUN1D1, DDB1, DDB2, DDOST, DDX1, DDX17, DDX18, DDX19B, DDX21, DDX24, DDX39B, DDX3X, DDX5, DHX15, DHX9, DISC1, DKC1, DNAJA1, DNAJA2, DNAJA3, DNAJB1, DNAJC7, DNM2, DNMT1, DNMT3L, DPPA4, DSP, DSTN, DVL2, DYNC1H1, DYNLL1, DYRK1A, E2F1, EBNA1BP2, ECPAS, ECSIT, ECT2, EED, EEF1A1, EEF1A2, EEF1B2, EEF1D, EEF1G, EEF2, EFTUD2, EGFR, EHMT2, EIF1B, EIF2AK2, EIF2S1, EIF3A, EIF3B, EIF3C, EIF3D, EIF3E, EIF3F, EIF3H, EIF3I, EIF4A1, EIF4A3, EIF4B, EIF4G1, EIF6, ELAVL1, ELOC, EMD, ENO1, ENO2, EP300, EPAS1, EPB41, EPB41L3, EPRS1, EPS15, ERBB2, ERBB3, ERG, ERLIN2, ESR1, ESR2, ESRRB, ETFA, ETS1, EWSR1, EZH2, EZR, FADD, FAF1, FAF2, FAS, FASN, FBL, FBXO25, FBXO6, FBXW11, FBXW7, FHL2, FKBP4, FKBP5, FKBP8, FLNA, FLNB, FLNC, FLOT1, FN1, FOS, FOXB1, FOXK2, FOXL1, FOXO3, FOXQ1, FTSJ1, FTSJ3, FUBP1, FUS, FXR2, FYN, FZR1, G3BP1, GAB1, GABARAP, GADD45A, GAN, GANAB, GAPDH, GCN1, GEMIN4, GH1, GNAI2, GNB1, GNB2, GNL3, GOLGA2, GOLT1B, GRB2, GRK5, GSK3B, GSTK1, GTF2B, GTF2F1, GTF2I, GTF3C1, GTPBP4, H1-1, H1-2, H2AC20, H2AX, H2BC21, H3-3A, H3-4, H3C1, H3C15, H4C1, HADHA, HAUS1, HAX1, HCFC1, HCK, HDAC1, HDAC11, HDAC2, HDAC3, HDAC4, HDAC5, HDAC6, HDGF, HECW2, HERC2, HGS, HIF1A, HLA-B, HMGA1, HMGB1, HNF4A, HNRNPA0, HNRNPA1, HNRNPA2B1, HNRNPA3, HNRNPAB, HNRNPC, HNRNPD, HNRNPDL, HNRNPF, HNRNPH1, HNRNPH2, HNRNPH3, HNRNPK, HNRNPL, HNRNPM, HNRNPR, HNRNPU, HNRNPUL1, HSD17B10, HSF1, HSP90AA1, HSP90AB1, HSP90B1, HSPA1B, HSPA1L, HSPA4, HSPA5, HSPA8, HSPA9, HSPB1, HSPD1, HSPE1, HSPH1, HTT, HUWE1, IARS1, ICAM1, IFI16, IGBP1, IGF1R, IGF2BP1, IGF2BP3, IGSF8, IK, IKBKB, IKBKE, IKBKG, ILF2, ILF3, ILK, IMMT, IMPDH2, INPPL1, INSR, IPO5, IPO7, IQCB1, IQGAP1, IRAK1, IRS1, IRS4, ISG15, ITCH, ITGA4, ITGB1, JAK1, JAK2, JAK3, JUN, JUP, KARS1, KAT2A, KAT2B, KAT5, KDM1A, KDR, KEAP1, KHDRBS1, KHSRP, KIF11, KIF5B, KMT2A, KPNA1, KPNA2, KPNB1, KRT18, KRT31, KRTAP10-7, LATS1, LATS2, LCK, LDHA, LDHB, LGALS1, LGALS3, LGALS3BP, LGR4, LIG4, LIMA1, LMNA, LMNB1, LMO2, LNX1, LRIF1, LRP1, LRPPRC, LRRK2, LUC7L2, LUZP4, LYAR, LYN, LZTS2, MAGED1, MAP1LC3A, MAP1LC3B, MAP2K1, MAP3K1, MAP3K14, MAP3K3, MAP3K5, MAP3K7, MAPK1, MAPK14, MAPK3, MAPK6, MAPK8, MAPK9, MAPRE1, MAPT, MARK2, MATR3, MAX, MBD3, MBP, MCC, MCM2, MCM3, MCM4, MCM5, MCM6, MCM7, MDC1, MDM2, MED1, MED12, MED20, MED23, MED4, MEOX2, MEPCE, MET, MGMT, MIF, MLH1, MMS19, MOB4, MORF4L1, MORF4L2, MPG, MRPL58, MSH2, MSH6, MSN, MTA1, MTA2, MTNR1A, MTNR1B, MTOR, MTREX, MYBBP1A, MYC, MYH10, MYH9, MYO18A, MYO1C, MYOD1, NAP1L1, NBN, NCBP1, NCK1, NCK2, NCOA1, NCOA2, NCOA3, NCOA6, NCOR1, NCOR2, NCSTN, NDRG1, NDUFS3, NEDD4, NEDD4L, NEDD8, NF2, NFATC1, NFATC2, NFE2L2, NFKB1, NFKB2, NFKBIA, NFKBIB, NIN, NINL, NME2, NOLC1, NONO, NOP2, NOP56, NOP58, NOS2, NOTCH1, NOTCH2NLA, NPLOC4, NPM1, NR3C1, NR4A1, NTRK1, NUCLEOLIN, NUDC, NUDT21, NUMA1, NUP153, NUP62, NXF1, OBSL1, OFD1, OPTN, OTUB1, P4HB, PA2G4, PABPC1, PABPC4, PAICS, PAK1, PAK2, PAN2, PARD3, PARK7, PARP1, PAXIP1, PCBP1, PCBP2, PCK1, PCMT1, PCNA, PDCD6, PDCD6IP, PDGFRB, PDIA3, PDLIM7, PELP1, PES1, PFDN5, PFKP, PGK1, PGR, PHB1, PHB2, PHGDH, PHLDA3, PIAS1, PIAS2, PIAS4, PICALM, PIK3CA, PIK3R1, PIK3R2, PIK3R3, PIN1, PINX1, PKM, PLCG1, PLEC, PLK1, PML, POLR1C, POLR2A, POLR2B, POLR2C, POLR2E, POT1, POU5F1, PPARG, PPARGC1A, PPIA, PPIB, PPM1G, PPME1, PPP1CA, PPP1CB, PPP1CC, PPP1R12A, PPP2CA, PPP2CB, PPP2R1A, PPP2R1B, PPP2R2A, PRDX1, PRDX2, PRKAA1, PRKAB1, PRKACA, PRKAR1A, PRKCA, PRKCB, PRKCD, PRKCI, PRKCZ, PRKDC, PRKN, PRMT1, PRMT5, PRPF19, PRPF40A, PRPF6, PRPF8, PSEN1, PSMA1, PSMA2, PSMA3, PSMA4, PSMA5, PSMA6, PSMA7, PSMB1, PSMB2, PSMB3, PSMB4, PSMB5, PSMB6, PSMB7, PSMB9, PSMC1, PSMC2, PSMC3, PSMC4, PSMC5, PSMC6, PSMD1, PSMD11, PSMD12, PSMD13, PSMD14, PSMD2, PSMD3, PSMD4, PSMD6, PSMD7, PSMD8, PSME1, PSME3, PTBP1, PTEN, PTGES3, PTK2, PTK2B, PTMA, PTPN1, PTPN11, PTPN6, PUF60, PXN, RAB1A, RAB5A, RAB5C, RAB7A, RAC1, RACGAP1, RACK1, RAD21, RAD23A, RAD23B, RAD50, RAD51, RAE1, RAF1, RAN, RANBP2, RANBP9, RANGAP1, RARA, RASA1, RB1, RBBP4, RBBP7, RBL1, RBM14, RBM39, RBM4, RBM8A, RBMX, RBPJ, RBPMS, RBX1, RCC1, RCN1, REL, RELA, RELB, RFC4, RHOA, RICTOR, RIF1, RIPK1, RIPK2, RIPK3, RNF11, RNF2, RPA1, RPA2, RPA3, RPGRIP1L, RPL10, RPL10A, RPL10L, RPL11, RPL12, RPL13, RPL13A, RPL14, RPL15, RPL17, RPL18, RPL18A, RPL19, RPL21, RPL22, RPL23, RPL23A, RPL24, RPL26, RPL26L1, RPL27, RPL27A, RPL28, RPL3, RPL30, RPL31, RPL35, RPL36, RPL37A, RPL38, RPL4, RPL5, RPL6, RPL7, RPL7A, RPL8, RPL9, RPLP0, RPLP1, RPLP2, RPN1, RPN2, RPS10, RPS11, RPS12, RPS13, RPS14, RPS15, RPS15A, RPS16, RPS17, RPS18, RPS19, RPS2, RPS20, RPS21, RPS23, RPS24, RPS25, RPS26, RPS27, RPS27A, RPS27L, RPS28, RPS3, RPS3A, RPS4X, RPS5, RPS6, RPS6KA1, RPS6KB1, RPS6KB2, RPS7, RPS8, RPS9, RPSA, RPTOR, RTCB, RTN4, RTRAF, RUNX1, RUVBL1, RUVBL2, RXRA, S100A9, SAFB, SAP18, SART1, SCLT1, SDCBP, SEC16A, SEM1, SENP3, SERBP1, SERPINH1, SET, SETDB1, SF1, SF3A1, SF3A3, SF3B1, SF3B2, SF3B3, SF3B4, SF3B6, SFN, SFPQ, SGK1, SGTA, SH3KBP1, SHC1, SIAH1, SIN3A, SIRT1, SIRT6, SIRT7, SKI, SKIL, SKP1, SKP2, SLC25A3, SLC25A5, SLC25A6, SMAD1, SMAD2, SMAD3, SMAD4, SMAD7, SMAD9, SMARCA2, SMARCA4, SMARCA5, SMARCAD1, SMARCB1, SMARCC1, SMARCC2, SMARCD1, SMARCE1, SMC1A, SMC2, SMC3, SMN1, SMURF1, SMURF2, SNCA, SND1, SNRNP200, SNRNP70, SNRPA, SNRPA1, SNRPB, SNRPD1, SNRPD2, SNRPD3, SNU13, SNW1, SOCS3, SOD1, SORT1, SOX2, SP1, SPICE1, SPRTN, SPTAN1, SPTBN1, SQSTM1, SRC, SRP14, SRPK1, SRPK2, SRPRB, SRRM1, SRRM2, SRSF1, SRSF11, SRSF2, SRSF3, SRSF5, SRSF7, SSB, SSBP1, SSR4, SSRP1, SSX2IP, STAT1, STAT3, STAT5A, STAU1, STIP1, STK11, STUB1, SUMO1, SUMO2, SUMO4, SUPT16H, SUPT5H, SUV39H1, SUZ12, SVIL, SYK, SYNCRIP, SYNPO, TAB1, TAB2, TADA2A, TAF1, TAF9, TAGLN2, TARDBP, TARS1, TBK1, TBP, TCERG1, TCF3, TCF4, TCP1, TCTN2, TCTN3, TERF1, TERF2, TERF2IP, TERT, TFAP4, TGFB1, TGFBR1, TGFBR2, TGM2, THRA, THRAP3, TIMM50, TJP1, TK1, TKT, TLE1, TLE5, TLN1, TMEM17, TMEM216, TNF, TNFAIP3, TNFRSF1A, TNFRSF1B, TNIK, TNK2, TOMM40, TOP1, TOP2A, TP53, TP53BP1, TP53BP2, TP63, TP73, TPI1, TPM1, TPM2, TPM3, TPM4, TPR, TRADD, TRAF1, TRAF2, TRAF3, TRAF4, TRAF6, TRAP1, TRIM21, TRIM27, TRIM28, TRIM55, TRIP6, TRRAP, TSC22D1, TSG101, TSR1, TTN, TUBA1A, TUBA1B, TUBA1C, TUBA4A, TUBB, TUBB2A, TUBB2B, TUBB3, TUBB4A, TUBB4B, TUBG1, TUBGCP3, TUFM, TXLNA, TXN, TYK2, U2AF1, U2AF2, UBA1, UBA2, UBA52, UBB, UBC, UBE2D1, UBE2D2, UBE2D3, UBE2E1, UBE2E3, UBE2I, UBE2K, UBE2L3, UBE2N, UBE3A, UBE4B, UBL4A, UBQLN1, UBQLN4, UBR4, UBR5, UBTF, UBXN1, UBXN7, UCHL3, UCHL5, UFD1, UNC119, UPF1, UQCRC2, USP11, USP15, USP37, USP39, USP4, USP7, USP8, USP9X, UTP14A, VAPA, VAPB, VARS1, VAV1, VCAM1, VCL, VCP, VDAC1, VDAC2, VDAC3, VDR, VHL, VIM, VTN, WAS, WDR1, WDR5, WDR77, WDR83, WWOX, WWP1, WWP2, XIAP, XPO1, XRCC3, XRCC5, XRCC6, YAP1, YBX1, YBX3, YES1, YWHAB, YWHAE, YWHAG, YWHAH, YWHAQ, YWHAZ, YY1, ZBTB1, ZBTB16, ZDHHC17, ZNRD2, ZYX

Column: 41598_2019_56050_MOESM7_ESM.xlsx-candidate_targets-Unnamed_2
Caption: EC, CC, LAC, and NC greater than or equal to their median’62 (Supplementary Table **S6**)  Supplementary Table S6
Genes (297): ABL1, ACTB, ACTG1, AHSA1, AKT1, AP2M1, APP, AR, ARRB1, ARRB2, ATF2, ATM, ATP5F1A, ATP5F1B, AURKA, AURKB, BMI1, BRCA1, BTRC, C1QBP, CAND1, CANX, CAV1, CBL, CCDC8, CCT2, CCT3, CCT6A, CCT7, CDC20, CDC37, CDC5L, CDK1, CDK2, CDK9, CDKN1A, CEP250, CFL1, CHUK, CLTC, COPS5, COPS6, CREBBP, CRK, CTNNB1, CUL1, CUL2, CUL3, CUL4A, CUL4B, CUL5, CUL7, DBN1, DCUN1D1, DDB1, DDX17, DDX3X, DDX5, DHX15, DHX9, DNAJA1, DYNC1H1, EED, EEF1A1, EEF1G, EEF2, EGFR, EIF4A3, EIF6, EMD, ENO1, EP300, ERBB2, ESR1, EWSR1, EZH2, EZR, FBL, FBXO6, FBXW11, FLNA, FN1, FUS, FYN, GAPDH, GRB2, GSK3B, H2AX, H3-4, H3C1, H4C1, HDAC1, HDAC2, HDAC3, HDAC5, HDAC6, HIF1A, HNRNPA1, HNRNPA2B1, HNRNPC, HNRNPD, HNRNPF, HNRNPH1, HNRNPK, HNRNPM, HNRNPR, HNRNPU, HSP90AA1, HSP90AB1, HSP90B1, HSPA1B, HSPA4, HSPA5, HSPA8, HSPA9, HSPB1, HSPD1, HUWE1, IKBKB, IKBKE, IKBKG, ILF2, ILF3, IQGAP1, IRAK1, ITGA4, JUN, KAT2B, KAT5, KDM1A, KHDRBS1, KPNA2, KPNB1, LDHA, LDHB, LGALS3BP, LIMA1, LMNA, LRRK2, LUC7L2, MAP3K1, MAP3K3, MAPK1, MAPK8, MATR3, MCM2, MCM5, MCM7, MDC1, MDM2, MSH2, MYC, MYH9, MYO1C, NAP1L1, NEDD8, NFKB1, NFKBIA, NONO, NPM1, NR3C1, NTRK1, NUCLEOLIN, OBSL1, P4HB, PABPC1, PAN2, PARP1, PCBP1, PCNA, PHB1, PIK3R1, PKM, PLK1, PML, POLR2A, PPARG, PPP1CA, PPP1CB, PPP1CC, PPP2CA, PPP2R1A, PRKDC, PRKN, PRMT1, PRPF40A, PSMA1, PSMA3, PSMA6, PSMC1, PSMC2, PSMC3, PSMC5, PSMD2, PSMD4, PTEN, PXN, RACK1, RAD21, RAF1, RANBP2, RB1, RBBP4, RBX1, RELA, RNF2, RPA1, RPA2, RPA3, RPL10, RPL14, RPL23, RPL6, RPN1, RPS2, RPS27A, RPS3A, RPS6KB2, RPS8, RPSA, RUVBL1, RUVBL2, SF1, SF3B1, SF3B3, SFN, SFPQ, SHC1, SIN3A, SIRT1, SIRT7, SKP1, SLC25A5, SMAD2, SMAD3, SMAD4, SMARCA4, SMN1, SMURF1, SNW1, SP1, SPTAN1, SQSTM1, SRC, SRPK1, SRPK2, SRRM2, SRSF1, STAT1, STAT3, STAU1, STIP1, STUB1, SUMO1, SUMO2, SUZ12, SYNCRIP, TARDBP, TBK1, TCP1, TKT, TNFRSF1A, TOP1, TP53, TRAF2, TRAF6, TRIM28, TUBA1A, TUBA1C, TUBA4A, TUBB, TUBB4B, TUBG1, TUFM, U2AF2, UBB, UBC, UBE2I, UBL4A, UCHL5, USP7, VCAM1, VCL, VCP, VHL, VIM, XPO1, XRCC5, XRCC6, YBX1, YWHAB, YWHAE, YWHAG, YWHAH, YWHAQ, YWHAZ, YY1

Column: 41598_2019_56050_MOESM6_ESM.xlsx-Sheet1-Unnamed_2; 41598_2019_56050_MOESM6_ESM.xlsx-Sheet2-Unnamed_5
Caption: After screening the common targets from SMDOCH and CHD (Supplementary Table **S5**)  Supplementary Table S5
Genes (58): ABCB1, ABCC1, ABCC2, ADIPOQ, ADORA1, AGT, AKT1, ALDH2, ALOX5, APOB, AR, BDNF, CASP3, CCL2, CES1, CYP1A1, CYP1A2, CYP2B6, CYP2C19, CYP2D6, CYP3A4, EDN1, ESR1, FOS, HMGCR, HMOX1, IDO1, IGF2, IL1B, IRS1, KDR, LDLR, LRP8, MAPK1, MAPK3, MIF, MMP12, MMP2, MMP3, MMP9, MTOR, MYC, NOS2, NOS3, PPARA, PPARG, PTGS2, REN, STAT3, TERT, TLR4, TNF, TP53, TTR, UGT1A1, UGT1A3, UGT2B7, VEGFA

Column: 41598_2019_56050_MOESM5_ESM.xlsx-Sheet1-Unnamed_1
Caption: databases to investigate the relationship between targets and diseases from different perspectives (Supplementary Table **S4**)  Supplementary Table S4
Genes (373): ABCA1, ABCB1, ABCB11, ABCC1, ABCC2, ABCC4, ABCC5, ABCC6, ABCC9, ABCG5, ABCG8, ACE, ACTA2, ADAMTS7, ADGRL4, ADIPOQ, ADORA1, ADORA2A, ADRB1, AGT, AGTR1, AGTR2, AHR, AHSG, AKAP10, AKT1, ALB, ALDH2, ALG9, ALOX5, AMBP, ANGPTL3, ANGPTL4, APLN, APLNR, APOA1, APOA2, APOA4, APOA5, APOB, APOC1, APOC3, APOE, AR, ARHGAP9, ARHGEF15, ATP6AP2, BAX, BAZ1A, BAZ1B, BCL2, BDNF, BMPR1A, BNIP3, C4A, C4B, CACNA1C, CASP3, CAT, CBS, CCL13, CCL2, CCL3, CD14, CD36, CD40LG, CD44, CDK5RAP3, CDKN2A, CDKN2B, CELSR2, CENPH, CES1, CETP, CFB, CFH, CHRAC1, CLASP1, CLU, COL1A1, CRIM1, CRP, CSF2, CSMD1, CTCF, CTNNB1, CX3CL1, CX3CR1, CYBA, CYP1A1, CYP1A2, CYP2B6, CYP2C19, CYP2C8, CYP2C9, CYP2D6, CYP3A4, CYP3A5, CYP3A7, DCBLD2, DMD, DNAH11, DNM2, DOCK6, DOCK7, DPP4, DTNB, DUX4, DYRK1B, E2F4, EDC4, EDN1, EIF3I, ENPP1, EPHX2, ESR1, ETAA1, EXOC3L1, F10, F12, F13A1, F2, F2R, F7, F9, FABP4, FADS1, FADS2, FADS3, FAS, FDPS, FGF1, FGFR1, FHIT, FIG4, FOLH1, FOS, G6PD, GABRA1, GADD45A, GATA2, GATA4, GCK, GCKR, GCLC, GCLM, GDF15, GJA4, GLA, GLUL, GNAI2, GNPTAB, GP1BA, GPD1, GPIHBP1, GPX1, HDAC2, HEATR4, HMGCR, HMOX1, HNF1A, HPN, HSPD1, HTR1A, HTR2B, HTR7, IDO1, IFNG, IGF2, IGSF5, IL10, IL18, IL1A, IL1B, IL1RN, IL6, IL6R, ILK, INS, IRF1, IRS1, ITGA2, ITGA2B, ITGAL, ITGAM, ITGB3, ITPKC, JCAD, KALRN, KCNJ8, KCNN4, KDR, KIF6, KL, KLHL29, KLKB1, LAMC2, LCAT, LDHB, LDLR, LDLRAP1, LEP, LEPR, LIMS1, LIPC, LIPG, LITAF, LMNA, LMNB2, LPA, LPL, LRP6, LRP8, LTA, LTB4R, LTBP1, MACO1, MADD, MAP3K5, MAPK1, MAPK14, MAPK3, MB, MEF2A, MIB1, MIF, MLXIPL, MMP12, MMP2, MMP3, MMP9, MPO, MPRIP, MT-CO3, MTHFR, MTOR, MVK, MYC, MYH7, MYL2, MYLK2, MYZAP, NCAN, NCF1, NFKB1, NOS2, NOS3, NPC1L1, NPHS1, NPY, NPY4R, NR2F2, NR3C1, NUTF2, OLR1, OPLAH, OPRK1, OPRM1, P2RY12, PAPPA, PCSK9, PDE1A, PDGFD, PDK2, PEAR1, PLA2G7, PLAU, PLAUR, PLEKHO2, PLG, PMAIP1, POLE3, PON1, PON2, PON3, POPDC1, PPARA, PPARG, PPP1R12B, PPP1R3B, PRKAA1, PRMT8, PSMA6, PSRC1, PTGS2, QRFP, RAC1, RASL11A, RASL11B, RELA, REN, RHOA, RIPK1, RNF130, RPA1, SCARB1, SCARF1, SCN1B, SCN5A, SCN9A, SELE, SELENOS, SELP, SELPLG, SERPINC1, SERPIND1, SERPINE1, SGCD, SGO1, SLC12A9, SLC15A1, SLC25A1, SLC30A1, SLCO1A2, SLCO1B1, SLCO1B3, SLCO2B1, SMARCA4, SMARCA5, SMPD1, SMS, SOAT1, SOD2, SORD, SORT1, SQLE, STAB1, STAT3, TAX1BP3, TBX1, TBX18, TCF21, TCF7L2, TERT, TGFB1, TH, THBD, THBS4, TLR4, TMSB4X, TNF, TNFRSF11B, TNFRSF1A, TNFSF12, TNIK, TNNI3, TNNI3K, TNNT2, TOMM40, TP53, TRIB1, TTR, TXNIP, TYK2, UGT1A1, UGT1A3, UGT2B7, USF1, UTS2, UTS2R, VASN, VCAM1, VEGFA, VEGFB, VHL, VWF, XAF1, YIPF5, ZFHX3, ZFPM2, ZNF101, ZNF648, ZPR1
